Paper: PMC6025833
Source: Rummagene, which extracts columns of genes from supplementary tables. Genes are given as human symbols even where the study used another organism, and not in the table's order.

Column: 12967_2018_Article_1546.nxml--Band_no
Caption: reactivity to human cancer cells were analyzed. XC24, one of such TA autoantibodies (Fig. **1**)  Mass spectrometric analysis of XC24 antigen1SMARCC1PRSS3CCAR1EEF1A22SF3B2HYOU1SF3B1LRPPRC3SF3B3U2SURP
Genes (10): CCAR1, EEF1A2, HYOU1, LRPPRC, PRSS3, SF3B1, SF3B2, SF3B3, SMARCC1, U2SURP
